Paper: PMC7744619
Source: Rummagene, which extracts columns of genes from supplementary tables. Genes are given as human symbols even where the study used another organism, and not in the table's order.

Column: fcell-08-564740.nxml--Unnamed_2
Caption: the DNA binding domain, which is similar to the Sry/HMG gene structure (Kiefer, 2007; **Table 1**)  The subgroup of SOX familySOX3SOX12SOX13SOX10SOX18SOX20
Genes (9): SOX1, SOX14, SOX30, SOX7, SOX15, SOX5, SRY, SOX8, SOX4

Column: fcell-08-564740.nxml--Unnamed_3
Caption: the DNA binding domain, which is similar to the Sry/HMG gene structure (Kiefer, 2007; **Table 1**)  The subgroup of SOX familySOX3SOX12SOX13SOX10SOX18SOX20
Genes (6): SOX11, SOX9, SOX21, SOX6, SOX17, SOX2

Column: fcell-08-564740.nxml--Unnamed_4
Caption: the DNA binding domain, which is similar to the Sry/HMG gene structure (Kiefer, 2007; **Table 1**)  The subgroup of SOX familySOX3SOX12SOX13SOX10SOX18SOX20
Genes (6): SOX18, SOX10, SOX12, SOX3, SOX13, SOX15
